Paper: PMC8940286 (part 3 of 3)
Source: Rummagene, which extracts columns of genes from supplementary tables. Genes are given as human symbols even where the study used another organism, and not in the table's order.

Column: Table_7.xlsx-predicted_genes-Unnamed_54
Caption: clusters. The list of genes ontology of cluster 1 until 6 are included in ‘**Data S7**  Click here for additional data file
Genes (148): ACTC1, ADAM9, ADRA2A, ANKHD1, ANKRA2, ANO4, ARL4A, ATG5, ATOSA, B3GNT5, B4GALT6, BCL9, BRD10, BRWD1, BRWD3, C9orf72, CALU, CAMK2N1, CAPZA1, CCDC117, CCDC43, CCNE2, CCNK, CCNT2, CELSR3, CHD1, CHD7, CPNE8, CPSF6, CUL2, DCUN1D3, DDIT4, DESI2, DNAJC13, DOCK7, EDEM3, EED, ELL2, ELMOD2, EXTL2, FAM43A, FAP, FHIP2A, FOXG1, FRZB, FZD3, GABRB1, GALNT1, GALNT3, GALNT7, GCLC, GLCCI1, GMNC, GNAI2, GNG10, HDAC9, INO80D, ITGA6, KDM3A, KLHL20, KLHL28, LCLAT1, LHX8, LIMCH1, LIN28A, LIN28B, LMBR1L, LRRC17, LRRC8D, MEX3B, MIER3, MKRN3, MMD, MTDH, MZT1, NECAP1, NEDD4, NFAT5, NFIB, NR4A2, NT5E, PDE7A, PHTF2, PICALM, PIP4K2A, PLAGL2, PPARGC1B, PRDM1, PTGFRN, PTP4A1, PTPN13, R3HDM1, RAB32, RAB38, RAD23B, RAP1B, RAP2C, RARB, RARG, REEP3, REV1, RFX6, RFX7, RHEBL1, RORA, RRAD, RUNX2, SCN2A, SCN9A, SEC23A, SEC24A, SETD5, SH3PXD2A, SHOC2, SLC7A10, SNAI1, SNX16, SOCS1, SRSF7, STAC, STIM2, STOX2, SYNGR3, TAOK1, TBC1D10B, TENT2, TENT5A, TLL2, TMCC1, TMEFF1, TMEM170B, TMEM181, TNRC6A, TRAPPC14, TTLL7, TWF1, UBE2J1, UBE2V2, UBN2, USP48, YOD1, YPEL2, YTHDC1, YWHAZ, ZCCHC2, ZDHHC20, ZNF608, ZNRF1

Column: Table_7.xlsx-predicted_genes-Unnamed_56
Caption: clusters. The list of genes ontology of cluster 1 until 6 are included in ‘**Data S7**  Click here for additional data file
Genes (247): ADAMTS10, ADAMTS12, ADAMTS17, ADAMTS2, ADAMTS6, ADAMTS7, ADAMTS9, ANKRD13B, ARF5, ARID1B, ARSB, ASXL3, ATAD2B, ATG9A, BACH2, BAK1, BCL11A, BRWD1, BRWD3, BTBD10, C10orf67, C1QTNF6, CALCB, CAMK4, CAV2, CCNJ, CCSAP, CEP76, CFL1, CLCN5, CLDN1, CLEC2D, CLMN, COL11A1, COL15A1, COL19A1, COL1A1, COL1A2, COL2A1, COL3A1, COL4A1, COL4A3, COL4A4, COL4A5, COL4A6, COL5A1, COL5A2, COL5A3, COL6A3, COL7A1, COL8A1, COL9A1, CRISPLD1, CSRNP2, CTC1, CUEDC1, CYP4F3, DAZL, DDX3X, DGKH, DNMT3B, DPYSL5, EFNA5, ELF2, ELN, EML6, ENHO, ENTPD7, ERCC6, ERLIN2, FAM167A, FAM241A, FARP2, FEM1B, FER, FERMT2, FOXJ2, FSTL1, GLIS2, GNG12, GPATCH2, GPR37, GREB1L, GRIP1, GSTA4, GXYLT2, HAPLN3, HAS3, HBP1, HIF3A, HMCN1, ICOS, IFFO2, IFI30, IGF1, IL33R, IREB2, ISG20L2, KCNC3, KCNJ6, KCTD5, KDM5B, KDM6B, KIDINS220, KIF26A, KIF26B, KLHL28, KMT5C, LAMA2, LAMC1, LIN7A, LOX, LPL, LRP6, LYSMD1, MAP6, MAPRE1, MBTD1, MEST, METAP2, MEX3B, MFAP3, MGAT4A, MICB, MINAR1, MMP16, MST1, MUC22, MXD1, MYBL2, MYCN, NAP1L3, NARF, NAV1, NAV2, NAV3, NEXMIF, NFIA, NIPSNAP3B, NOVA1, NPAS3, NSD1, NUP160, OTUD4, OTULIN, PAN2, PAPOLG, PCDHA1, PCDHA10, PCDHA11, PCDHA12, PCDHA13, PCDHA2, PCDHA3, PCDHA4, PCDHA5, PCDHA6, PCDHA7, PCDHA8, PCDHAC1, PCDHAC2, PCGF3, PDGFC, PDIK1L, PGAP2, PI15, PIK3R2, PMP22, POGLUT2, PPIC, PPM1D, PPP4R3B, PRKAB2, PRR14L, PTEN, PURA, PXDN, PXYLP1, RAB30, RBM26, RGS1, RHOBTB1, RHOT1, RIC1, RLF, RNF19A, RNF39, ROBO1, SAMTOR, SCHIP1, SCML2, SCYL2, SEC23A, SESTD1, SETDB2, SH3PXD2A, SHROOM2, SLC16A14, SLC22A7, SLC35B2, SLC44A5, SLC5A8, SMIM17, SMTNL2, SNX24, SPARC, STMN2, STMP1, STX17, TDG, TET1, TET2, TET3, TFAP2C, TFEB, THRA, TIMM44, TIMM8B, TLCD3B, TLL1, TMEM169, TMEM178B, TMEM183A, TMEM212, TMEM236, TMOD3, TMTC3, TNFAIP3, TNFRSF1A, TNFRSF9, TNRC6A, TPM1, TRIB2, TTC9, USP6NL, VEGFA, WBP1L, YBX3, ZBTB34, ZBTB5, ZFP36L1, ZHX3, ZNF207, ZNF28, ZNF282, ZNF469, ZNF704

Column: Table_7.xlsx-predicted_genes-Unnamed_57
Caption: clusters. The list of genes ontology of cluster 1 until 6 are included in ‘**Data S7**  Click here for additional data file
Genes (123): ADAMTS10, ADAMTS17, ADAMTS2, ADAMTS9, AGPAT4, ARRDC3, ASXL3, ATAD2B, C1QTNF6, CBX6, CCSAP, CDC42, CDC7, CLEC2L, COL11A1, COL19A1, COL1A1, COL1A2, COL21A1, COL2A1, COL3A1, COL4A1, COL4A4, COL4A5, COL5A2, COL5A3, COL7A1, COL9A1, COMMD2, CYCS, DTWD2, DYNLT1, EIF4E2, ELN, ELOVL4, ENHO, FAM13B, FAM167A, FBN1, FEM1B, GPATCH2, GPR37, GRIP1, GSTA4, HAPLN3, HAPSTR1, HAS3, HBP1, HIF3A, HRK, ICOS, IFI30, IREB2, ISG20L2, KCTD20, KCTD5, KMT5C, LAMA2, LOXL2, LYSMD1, MCMBP, MEX3B, MINAR1, MLIP, MPZL3, NASP, NAV1, NAV3, NFIA, NREP, PAN2, PCSK5, PGAP2, PI15, PMP22, POGLUT2, PPIC, PTEN, PXDN, RAET1L, REL, REV3L, RNF19A, RNF39, SESTD1, SH3BP5L, SLC10A7, SLC22A7, SLC30A3, SLC5A8, SMIM17, SMS, SMTNL2, SPARC, SS18L1, STMP1, SYPL2, TAF11, TBC1D7, TDG, TET1, TET2, TET3, TFEB, TIMM8B, TLCD3B, TMEM169, TMEM183A, TMEM236, TPK1, TPM1, TRAF4, TRIB2, TSPAN14, WDFY1, XKR6, YBX3, YPEL2, ZBTB34, ZBTB5, ZFP36L1, ZKSCAN4, ZNF282

Column: Table_7.xlsx-predicted_genes-Unnamed_58
Caption: clusters. The list of genes ontology of cluster 1 until 6 are included in ‘**Data S7**  Click here for additional data file
Genes (233): ABCE1, ADAMTS17, ADAMTS2, ADAMTS6, ADAMTS7, ADAMTS9, AKT3, AMER1, ANKRD13B, ANKRD13C, ARPP19, ASAP2, ASXL3, ATAD2B, ATP1B4, ATRN, B3GNT5, BRWD3, BTG2, C1QTNF6, CAV2, CBX6, CCNYL1, CD276, CDK6, CEP68, CHSY1, CLDN1, COL11A1, COL15A1, COL19A1, COL1A1, COL1A2, COL22A1, COL2A1, COL3A1, COL4A1, COL4A2, COL4A4, COL5A1, COL5A2, COL5A3, COL6A3, COL7A1, COL9A1, CPS1, CRISPLD1, CSRNP2, DAAM2, DCX, DDX3X, DENND6A, DGKD, DGKH, DIO2, DNMT3A, DNMT3B, DOT1L, DTWD2, DYNLT1, EIF3J, EIF4E2, ELN, EML5, EML6, ENHO, EPC1, ERCC6, FAM167A, FAM168B, FAM241A, FBN1, FBXW7, FBXW9, FEM1B, FER, FERMT2, FOXJ2, FRAT2, FSTL1, GPATCH2, GPX7, HAPLN3, HAPSTR1, HAS3, HBP1, HIF3A, HMCN1, HRK, IFI30, IGF1, IL1RAP, ING2, ING3, IREB2, ISG20L2, KDM5B, KIAA1549, KIF26A, KIF26B, KLHL28, KMT5C, LIF, LIN7A, LOX, LOXL2, LYSMD1, MAP4K4, MAP6, MAPKBP1, MAPRE1, MBTD1, MIDEAS, MINAR1, MXD1, MYCN, NASP, NAV1, NAV2, NAV3, NCKAP5, NEXMIF, NFIA, NKIRAS2, NKRF, NLRX1, NPAS3, NSD1, OSBPL11, OSTC, PAN2, PCDHA1, PCDHA10, PCDHA11, PCDHA12, PCDHA13, PCDHA2, PCDHA3, PCDHA4, PCDHA5, PCDHA6, PCDHA7, PCDHA8, PCDHA9, PCDHAC1, PCDHAC2, PCSK5, PDIK1L, PGAP2, PI15, PMP22, POGLUT2, PPIC, PPM1E, PPP1R13B, PPP1R15B, PRKAB2, PRR14L, PTEN, PURG, PXDN, PXYLP1, RAB30, RAP1GDS1, RAPGEFL1, RARB, REDIC1, REST, REV3L, RGS1, RIC1, RLF, RND3, RNF19A, RNF39, ROBO1, SAMD4A, SAMTOR, SERPINH1, SESTD1, SGCZ, SGK1, SGMS2, SH3BP5L, SH3PXD2A, SIDT2, SLC16A14, SLC30A3, SLC5A8, SLC6A14, SMIM17, SMS, SP1, SPARC, SS18L1, STMN2, STX16, TAF11, TAF5, TDG, TET1, TET2, TET3, TFAP2C, TFEB, TLL1, TMEM169, TMEM183A, TMEM236, TMTC3, TNFRSF1A, TPK1, TRAF3, TRAF4, TRIB2, TRIM63, TUBB2A, ULBP2, USP6NL, VEGFA, VPS37C, WDFY1, XKR6, ZBTB34, ZBTB5, ZFP36L1, ZHX3, ZMIZ1, ZNF28, ZNF282, ZNF346, ZNF469, ZNF704

Column: Table_7.xlsx-predicted_genes-Unnamed_59
Caption: clusters. The list of genes ontology of cluster 1 until 6 are included in ‘**Data S7**  Click here for additional data file
Genes (160): ABCE1, ADAMTS17, ADAMTS2, ADAMTS9, AMMECR1L, ANKRD13B, ARRDC3, ATAD2B, ATP2B4, BLMH, BMF, BRWD3, BTG2, C1QTNF6, C5orf15, CAV2, CCDC117, CCNT2, CCNYL1, CDC42, CDK6, CHIC2, CHSY1, CNR1, COL11A1, COL15A1, COL19A1, COL1A2, COL3A1, COL4A4, COL4A5, COL5A1, COL5A2, COL5A3, COL6A3, COL7A1, COL9A1, CPS1, CRISPLD1, DENND6A, DNMT3B, DTWD2, EFNA5, ELF2, ELOVL4, FAM13B, FBN1, FBXW7, FEM1B, FOXJ2, FRAT2, GARRE1, GNG12, GPATCH2, GPR37, GPX7, HAPSTR1, HBP1, HDAC4, HIF3A, HMCN1, HMGCR, HMGCS1, HMGN3, ID1, IGF1, IREB2, ISG20L2, KCTD20, KCTD5, KDM5B, KLHL28, KLHL8, KMT5C, LARP4B, LOX, LPL, LRP6, LSM11, LYSMD1, MBTD1, MCL1, METAP2, MEX3B, MINAR1, MLF1, MYCN, N4BP2L1, NASP, NAV1, NAV2, NAV3, NCKAP5, NEXMIF, NFIA, NKRF, NPAS3, NREP, OSTC, OTUD4, PDGFC, PDIK1L, PGAP2, PI15, PIK3R1, PMP22, POGLUT2, PPIC, PPM1D, PRR14L, PRRC2C, PTBP3, PTEN, PTP4A1, PXDN, PXYLP1, RAB15, RAB30, REST, REV3L, RFX7, RIC1, RLF, RNF19A, RNF39, ROBO1, SESTD1, SGK1, SH3PXD2A, SHPRH, SIRT1, SLC16A14, SLC30A3, SMS, SNIP1, SPARC, SS18L1, STX16, TDG, TET1, TET2, TET3, TFAP2C, TMEM169, TMTC3, TRAF4, TRIB2, TRIM63, TSPAN14, TUBB2A, USP34, VEGFA, VPS37C, WDFY1, XKR6, YBX3, YPEL2, ZBTB34, ZBTB5, ZFP36L1

Column: Table_7.xlsx-predicted_genes-Unnamed_61
Caption: clusters. The list of genes ontology of cluster 1 until 6 are included in ‘**Data S7**  Click here for additional data file
Genes (29): AAMP, CAGE1, CEP192, CFAP144, EIF4G1, FNDC3A, GNGT1, HNRNPA2B1, IQSEC3, ITGA5, MARCHF10, MNMIP1, NCR3LG1, NOS1AP, OXSR1, PFDN6, PPP1R3F, RAF1, RHOT1, RPGR, SLC22A12, SMO, SPATA32, SRPRA, TOP3A, TP53BP2, TRIM39, TRIOBP, UBQLN4

Column: Table_7.xlsx-predicted_genes-Unnamed_62
Caption: clusters. The list of genes ontology of cluster 1 until 6 are included in ‘**Data S7**  Click here for additional data file
Genes (25): CCDC149, CEP85, CPLX2, CTNS, CTRC, DGCR6L, DNAJB12, GPD2, HSD11B1, KCNC1, KCNIP2, LDOC1, PALM, PPP1R3F, PRAF2, PTBP1, RGL3, SIRPA, SPMIP6, SYS1, TNFSF14, TOMM40L, TSPAN14, ZNF322, ZNF394

Column: Table_7.xlsx-predicted_genes-Unnamed_63
Caption: clusters. The list of genes ontology of cluster 1 until 6 are included in ‘**Data S7**  Click here for additional data file
Genes (45): ATP6V1G2, BRPF3, CEP85, CHL1, CMKLR1, EPHB3, EPHX2, ETS1, FAM168A, FGF11, FNDC3A, FSHR, GGT7, GLOD5, GPD2, GRIPAP1, H6PD, ITGA5, KCNIP2, LETM2, METAP1, MTCL2, NFATC2, PALM, PIP4K2C, PLEKHM3, PPP1R3F, PRKCB, PTBP1, RFT1, SAMD4B, SAXO6, SHISA7, SLC5A3, TIRAP, TOMM34, TSPAN18, UBXN10, VCF2, VLDLR, WDFY1, YBEY, ZNF322, ZNF577, ZZEF1

Column: Table_7.xlsx-predicted_genes-Unnamed_64
Caption: clusters. The list of genes ontology of cluster 1 until 6 are included in ‘**Data S7**  Click here for additional data file
Genes (178): ABCC1, ADGRL1, AHCYL2, ALAD, AMOTL1, ANKFY1, ANKRD13B, ARID5B, ARIH1, ARMC5, ARPC5L, ATP2B4, ATP6V1G2, BCL2L1, BCL2L2, BHLHE40, BMERB1, BSDC1, CAPN12, CBFA2T3, CD247, CD8A, CDH22, CELF2, CEP85, CNBP, CNN1, CRIM1, CRY2, CSNK1G1, CSRNP1, CTNS, CUEDC2, DGCR6L, DNAJB12, DRD2, DYNLL1, EGR3, ELFN2, ELK1, EML2, ENG, EPHB3, EPN2, ERBIN, ESRRA, ETS1, FAF2, FAM168A, FAM221B, FAM53C, FBXL20, FGD3, FGF11, FGFR1, FNDC3A, FRAS1, FUCA1, FZD4, FZD5, GAB1, GDAP2, GGT7, GLOD5, GOLGA7B, GPD2, GPI, HDIP1, HNRNPA2B1, HOMER1, HSD11B1, IGF2BP1, IQSEC3, ITGA5, ITGB8, JADE1, KCNC1, KCNIP2, KLF1, KLHL14, KLHL21, LARP1, LASP1, LDOC1, LMNB2, LRRC20, LRRTM1, MAPK1, MAPK4, MEGF6, MEST, METAP1, MEX3C, MIEF1, MMP24, NAV1, NKIRAS2, NLK, NRGN, NSL1, NTN1, OTP, OXSR1, P2RY2, PALM, PARVA, PAX8, PDE1B, PDK2, PIP4K2C, PKIA, PLEC, PPP1R3F, PPP2R5B, PPP3CB, PRAF2, PTBP1, PURB, RALGAPA1, RALGPS2, RAP2A, RARG, RASL10B, RASSF1, RBFOX2, RCOR1, RGL3, RIT1, RPS6KA3, RTL8A, RTL8B, SEPTIN4, SH2B3, SH3BP4, SH3PXD2A, SIRPA, SLC23A1, SLC27A4, SLC38A7, SLC5A3, SLC7A2, SMAD6, SMTNL2, SNRPA, SNX30, SOBP, SOX12, SPATS2L, SPMIP6, SPOCK1, SRGAP3, SRPRA, SSH2, ST3GAL3, STK35, SYS1, SYT9, TCF7L2, TLN1, TMEM127, TMEM178B, TNC, TNFRSF11A, TNFSF14, TOMM34, TOMM40L, TSPAN14, UBE2O, UBXN10, VAMP2, VASH1, VLDLR, VPS39, WDFY1, WDR91, ZBTB12, ZNF609, ZZEF1

Column: Table_7.xlsx-predicted_genes-Unnamed_66
Caption: clusters. The list of genes ontology of cluster 1 until 6 are included in ‘**Data S7**  Click here for additional data file
Genes (86): ACSL3, ACSM4, ACVR2A, ALCAM, ARHGEF38, ARMCX1, ATG7, ATP2B1, ATP7A, C18orf54, CAPRIN2, CBFB, CBLB, CBX5, CCT8, CDK17, CENPN, CTSV, CYTIP, DNAJB13, ELK4, FBXO8, FBXW7, FIP1L1, FOXO1, FOXO3, GALNT18, GPM6B, GTSF1, GUF1, HARBI1, HAT1, HAUS6, IGF1R, IL6ST, KMT2C, KPNA1, LACC1, LELP1, MAEL, MANBAL, MYH10, MYO1B, MYO5B, NFIA, NUP210, PAX6, PDS5B, PHIP, PKNOX1, POLDIP2, PRDM1, PRELID3B, PRLR, PTBP2, PURB, RAB8B, RHOB, RIBC1, RNF145, RPS6KB1, RSBN1L, SACS, SLC11A2, SLC4A4, SLC8A1, SMARCD1, SORBS1, SP3, SREK1, SYNCRIP, SYNRG, SYTL2, TENT5A, TRIM64B, TSHZ3, UBE2W, UHMK1, ULK2, USP32, VNN1, VTI1A, WDR62, WDR77, XPO1, ZNF773

Column: Table_7.xlsx-predicted_genes-Unnamed_67
Caption: clusters. The list of genes ontology of cluster 1 until 6 are included in ‘**Data S7**  Click here for additional data file
Genes (27): ARMCX1, ATP7A, C18orf54, CCDC149, CYTIP, ECT2, FBXO8, FBXW7, FOXO1, GALNT18, GTPBP8, GTSF1, IL6ST, INPP5B, LACC1, LAYN, LELP1, LMO2, PDZD11, PTS, RHOB, RNF145, SLC37A3, SLC4A4, SNX24, TBC1D17, WDR62

Column: Table_7.xlsx-predicted_genes-Unnamed_68
Caption: clusters. The list of genes ontology of cluster 1 until 6 are included in ‘**Data S7**  Click here for additional data file
Genes (46): ACSL3, ADCY7, ANKS1B, ARMCX1, ATP7A, CBX5, CRIM1, F3, FBXO8, FBXW7, FEZ2, FKBP5, FOXO1, GALNT18, HARBI1, HMGCS1, HSP90B1, INHBB, INPP4A, INPP5B, KAT6A, KPNA3, LACC1, LAMB1, LMO2, LSM8, NDNF, NFIB, PAX6, PTBP2, RBPJ, RHOB, RRAS2, RUBCNL, SIAH1, SLC35G2, SLC4A4, SLC7A8, SLC8A1, SMIM15, SP3, TENT5A, TMEM143, TWF1, UBR5, ZNF772

Column: Table_7.xlsx-predicted_genes-Unnamed_69
Caption: clusters. The list of genes ontology of cluster 1 until 6 are included in ‘**Data S7**  Click here for additional data file
Genes (219): ACSL3, ACVR2A, ADCY7, ADCYAP1, ADGRB3, AEBP2, AIFM1, AKAP1, ALCAM, ANKRD17, APC, ARID1A, ARMC1, ARMCX1, ARPC5L, ARPP19, ATL2, ATP10D, ATP1B1, ATP2B1, ATP7A, ATXN7L1, BRMS1L, BRPF3, C18orf54, CALML4, CAPRIN1, CBFB, CBLB, CBX5, CCDC85C, CCNT2, CDC27, CDK17, CDYL, CEP41, CLSTN1, CNOT1, CNOT2, CNOT6L, COPS2, CPEB3, CREBZF, CRIM1, CSNK1G1, CSPG5, CTNNA2, CTSV, CYTIP, DENND5B, DNAJB13, DNAJC6, DUSP10, ECT2, ELL2, ERO1B, F3, FAM199X, FBXO8, FBXW7, FGFR2, FNBP1L, FOXO1, FOXO3, FRMD4A, FUBP3, FZD4, G3BP1, GALNT18, GARRE1, GFPT1, GTPBP8, GTSF1, HHEX, HIPK2, HLF, HMGCS1, HSP90B1, IGF1R, IL6ST, INPP4A, INPP5B, ITPR3, KAT6A, KLF12, KLF7, KMT2C, KPNA1, KPNA3, LACC1, LAYN, LCORL, LELP1, LMO2, LRP12, MAP1B, MAP4, MBNL1, MEF2C, METAP1, MFSD6, MID1IP1, MMP16, MSMO1, MTMR2, MTSS1, MYBL1, MYH10, MYO5B, NAA50, NDNF, NFIA, NFIB, NLRP3, NUCKS1, NUP210, NXF1, PAX6, PDE4D, PDS5B, PDZD11, PFN2, PHF19, PHF20L1, PHIP, PKNOX1, PKP4, PLAGL2, POU2F1, PRDM1, PRKCE, PTBP2, PURA, PURB, RAB10, RAB8B, RAP2A, RASA1, RBM20, RBPJ, RCN2, RELCH, RERG, RGS1, RHOB, RNF145, RNF34, RNF4, RPS6KB1, RRAS2, RSBN1L, RUBCN, RUBCNL, RWDD1, RYBP, SACS, SCAF8, SCN1A, SCN2A, SCN3A, SDC2, SECISBP2L, SEPTIN6, SEPTIN8, SGMS2, SIAH1, SLC23A1, SLC25A32, SLC35F1, SLC37A3, SLC39A1, SLC4A4, SLC8A1, SMAD1, SMARCD1, SMOC1, SORBS1, SOX11, SP1, SP3, SPRED1, SPTLC2, SREK1, SRSF10, ST3GAL1, STIM1, STK39, SYAP1, SYNCRIP, TBC1D15, TBC1D17, TCERG1, TENT5A, TGFBR3, TIAL1, TMEM178B, TMEM47, TMEM64, TSHZ3, UBE2W, UBR1, ULK2, USP16, USP42, VAMP2, VAV3, VMP1, WASL, WBP1L, WDR26, WDR62, ZBTB10, ZBTB18, ZBTB4, ZBTB41, ZCCHC14, ZFHX3, ZNF148, ZZZ3

Column: Table_7.xlsx-predicted_genes-Unnamed_71
Caption: clusters. The list of genes ontology of cluster 1 until 6 are included in ‘**Data S7**  Click here for additional data file
Genes (75): ARSJ, BBX, BCL2L11, BDNF, CADM2, CAMK2B, CAVIN2, CBX5, CCDC88A, CEP350, CNN1, CNOT6, CREB1, CRLF3, CSRNP3, EBF2, ELAVL2, ELOVL2, FBXO22, FCRL3, FIGN, FLRT2, FNBP1L, GATA6, GIMAP8, GTF2H1, HCN1, HOXA3, HOXB3, IGDCC4, JARID2, KCTD16, KLF11, KLHL29, KPNB1, LCA5, LIX1L, MDGA2, NCOA6, NCOR2, NR4A3, NR6A1, ONECUT2, PCDH10, PLA1A, PTGR1, RAP2A, RB1CC1, RC3H2, RFPL2, RORA, SHANK3, SLC35F5, SMC4, SNX18, SOBP, TBX5, TENM2, TFAP2C, TIAM1, TMEM170B, TMOD1, TRIM2, USF2, WBP2NL, XRN1, YAF2, ZNF254, ZNF273, ZNF367, ZNF43, ZNF502, ZNF773, ZNF827, ZNF880

Column: Table_7.xlsx-predicted_genes-Unnamed_72
Caption: clusters. The list of genes ontology of cluster 1 until 6 are included in ‘**Data S7**  Click here for additional data file
Genes (17): ARSJ, BDNF, CRLF3, DAZAP1, FIGN, GATA6, HCN1, HOXA3, HOXB3, KPNA5, RNF186, SLC6A19, SMAP1, SOBP, TFAP2C, TFRC, VWC2L

Column: Table_7.xlsx-predicted_genes-Unnamed_73
Caption: clusters. The list of genes ontology of cluster 1 until 6 are included in ‘**Data S7**  Click here for additional data file
Genes (29): BBX, CADM2, CDK6, CEP350, CNOT6, CREB1, CRK, CRLF3, E2F7, EBF2, ELOVL2, FIGN, GALNT1, IGDCC4, KCNA6, KLHL29, LCA5, MAP3K7, MDGA2, NR6A1, RB1CC1, RORA, SIX4, SMAP1, SOBP, TFAP2C, TIAM1, TRIM2, ZNF367

Column: Table_7.xlsx-predicted_genes-Unnamed_74
Caption: clusters. The list of genes ontology of cluster 1 until 6 are included in ‘**Data S7**  Click here for additional data file
Genes (152): ADGRL1, AFF4, ALPL, ANK1, ANKFY1, ARK2C, ARNT, ARRDC3, ARSJ, ATCAY, ATXN7, BACH2, BAZ1B, BAZ2B, BBX, BCL2L11, BCL6, BDNF, BTRC, CADM2, CALCR, CAMK2B, CAMK2G, CBX5, CDK6, CELF2, CHL1, CLCC1, CNOT4, CNOT6, CREB1, CRLF3, CSMD1, CSRNP3, CTNNBIP1, CYTH1, DAZAP1, DOCK11, E2F3, E2F7, EBF2, ELAVL2, ELOVL2, EPHA4, EPHA5, EPHA8, ERI3, ESRRG, FBXO30, FIGN, FLRT2, FNBP1L, FRS2, GABRB2, GALNT1, GATA3, GATA6, GOLGA3, GPCPD1, GTF2H1, H3-3B, HAS3, HCN1, HNRNPK, HOXA1, HOXA3, HOXB3, ID4, IFFO2, IGDCC4, IGSF1, INO80D, ITGB8, ITSN1, JARID2, KCNA6, KCTD16, KLF11, KLHDC10, KLHL29, L3MBTL3, LIX1L, LRRC8B, MAP3K7, MDGA2, MIEF1, MTF1, MTF2, MTMR3, MYBL1, MYT1L, NCOA6, NCOR2, NEDD4, NFAT5, NPAS3, NR2C2, NR2F2, NR4A3, NR6A1, PALM2AKAP2, PDE4A, PDE7A, PHF20L1, PIK3CA, PRKAA2, PRRT3, PTEN, PTPN4, PURG, RAP2A, RB1CC1, RBM27, RNF186, RORA, RPRD1A, SDC1, SH3D19, SLC38A2, SMAP1, SMTNL2, SNX18, SOBP, SON, SPAG9, SRSF1, SSX2IP, SUSD6, TBX5, TENM2, TENT4B, TFAP2C, TFRC, TIAM1, TMEM167B, TMEM170B, TMEM183A, TNRC6B, TPP2, TRIM2, UBE2I, UNC5D, USP25, USP46, WDR26, WNK3, WWC2, XRN1, YAF2, ZMYND11, ZNF367, ZNF608

Column: Table_7.xlsx-List_of_genes-DCP2
Caption: clusters. The list of genes ontology of cluster 1 until 6 are included in ‘**Data S7**  Click here for additional data file
Genes (186): ABCB7, ACTC1, ADAMTS17, ADAMTS2, ADAMTS9, AGO4, AKT3, ANKRA2, ANO3, APLN, ARHGAP20, ARL3, ARMCX1, ATAD2B, ATP6AP2, ATP7A, B3GNT5, B4GALT5, C1GALT1, C1QTNF6, C1orf21, C2orf42, C3orf52, C9orf72, CCDC6, CCNE2, CCNJ, CCT6A, CDK5R1, CLCN6, CNOT6L, COL11A1, COL19A1, COL1A2, COL3A1, COL4A4, COL5A2, COL5A3, COL7A1, COL9A1, CRLF3, DESI2, DNAJB4, EDA, EED, EOGT, FAM43A, FAP, FBXO21, FBXO8, FBXW7, FEM1B, FIGN, FOXG1, FOXO1, GABRB1, GALNT18, GATA6, GPATCH2, HBP1, HECTD2, HIF3A, HOXA5, HOXA7, HOXA9, HOXB6, HOXB7, HOXC8, IGSF8, INO80D, IPPK, IREB2, ISG20L2, KATNBL1, KITLG, KLHL20, KLHL28, LACC1, LHX8, LRRC17, LYSMD1, MCFD2, MEOX2, MEX3B, MIER3, MMD, MMP15, MRC1, MTDH, MXD1, MYB, MYH1, N4BP1, NAP1L5, NAV1, NAV3, NFIA, NFIB, NPTN, NR6A1, NXT2, PAN3, PAPPA, PBX3, PDE4B, PDE7A, PGAP2, PHF19, PI15, PIGA, PIP4K2A, PKP4, PLAG1, PMP22, PNRC2, PPIC, PPP1R3F, PPP6R1, PTEN, PTP4A1, PTPN3, PTPN4, PXDN, QKI, RAB32, RAB34, RALYL, REEP3, RFX6, RHEBL1, RHOB, RNF19A, RNF39, RORA, RPS6KA3, RRAD, S1PR1, SATB1, SCN2A, SCN9A, SESTD1, SHOC2, SLC4A4, SLC9A6, SMAD7, SNN, SNX16, SOBP, SOCS1, SOS2, SPARC, SPRYD3, SRSF7, STOX2, SZRD1, TDG, TET1, TET2, TET3, TFAP2C, TGFA, TLK1, TMED7, TMEM100, TMEM169, TMEM170B, TMEM181, TNRC6A, TOP1, TRA2B, TRIB2, TTLL7, TWF1, UBE2V2, USP25, VEGFA, WEE1, YOD1, YPEL2, ZBTB34, ZBTB5, ZFP36L1, ZMYND11, ZNF655, ZNF800, ZNRF1
